Gene lists read by software from the paper's tables and supplementary files (Rummagene). Names were converted to human gene symbols, whatever the organism studied; row order is not kept.

Genes (165): SSC5D ADCY5 C1QTNF7 BEX1 APOD LONRF2 ACKR1 CLDN6 WFDC2 COMP SCRG1 MYOC HSPB7 CAPN6 CASQ2 PRELP RBPMS2 TMEM132C PTGER3 DES SLC7A2 PCSK1N SLIT2 SFRP4 BOC STUM GDF10 CYP1B1 ADGRD1 COL10A1 BARX1 ASTN1 HAND2 CNR1 PTGIS BCHE FBLN1 SYNM SGCA PLCXD3 ISM1 PLIN4 RNF150 RPRM GRP SCN7A MRGPRF PLN PI16 CARTPT GREM2 FRRS1L FAM133A GDF6 RGMA PCOLCE2 ACTG2 BEX2 CDO1 SPON1 THSD7B ANGPTL1 NALF2 LMO1 FNDC1 NAP1L2 THBS2 NRK ASB5 NGFR DCLK1 CCDC80 KCNMA1 ADAM33 CGB5 PDLIM3 KCNA1 MFAP5 TAC1 PENK PCDHA12 SMYD1 PGM5 C7 SYNPO2 APOB GREM1 ADH1B DMRTA1 MYL9 CHRDL1 MAMDC2 RSPO3 NPY1R CDH19 PDZRN4 MEOX2 CADM3 CLDN10 ITGBL1 SFRP2 VSTM2L KIF1A PCDHB5 CACNG4 JPH2 CHRDL2 OMD CHIA SFRP1 MYLK PLA2G3 PLP1 VIP MAPK4 FLNC FMN2 SEMA3E PCDH10 MYH11 PEG10 ECRG4 LMOD1 SPOCK1 FOXP2 PCDHA11 ABCA9 NLGN1 OGN HSPB6 DTNA ELN AGTR1 FGF14 CILP FABP4 CALB2 PRIMA1 HSPB8 COL8A1 PDZD4 MGP TMEM35A VIPR2 TAGLN CNTN1 CHRM2 ABCA8 CNN1 MMP7 LRRN1 NRXN3 F5 TCEAL2 PRKAA2 ATP1A2 PCDHA13 DKK1 BMPR1B NPTX1 THBS4 NBEA AKAP12 VGLL1 GPC3
Column: Table9.xlsx-Supplementary_Table_S9-Supplementary_Table_S9_165_differentially_expressed_genes_between_the_high-_and_low-risk_groups_of_the_TCGA_cohort; Table9.xlsx-Supplementary_Table_S9-Unnamed_1
Caption: Click here for additional data file

Paper: PMC8902466
